Paper: PMC12134748 (part 3 of 4)
Source: Rummagene, which extracts columns of genes from supplementary tables. Genes are given as human symbols even where the study used another organism, and not in the table's order.

Column: cir-24-0746_table_s3_suppst3.xlsx-DEG_K562_exp_c_vs_mag_iso_c-Gene_symbol
Genes (1080): TIPARP TRIP6 TTLL10 GNPDA1 SV2C TPST1 P4HA2 VSTM4 BAX NAMPT BTN3A3 TCF7 THEMIS CASK GCNA LRRC8B PDGFRB ITM2C RGL1 KBTBD11 CCND2 CTSL IFNG EPHB6 ZNRF1 ALOX5 DENND5B USP43 ZSWIM1 ME1 BMAL2 ADAM15 C1QL1 CRACR2A SERPINA1 POU6F1 PAPOLB GFOD1 PLXND1 PPP1R8 PKM AFDN RNF152 ZNF630 MSMO1 KCNH3 NCKAP5L RAB40B NBPF20 RASSF8 RBFOX2 PCDH1 DIP2C SLC7A1 ZNF354A SPIRE1 SLC7A11 PLA2G6 ADGRG1 ZNF32 HYOU1 TLE4 ETNK2 NPTX2 PWWP3A PRR5 C1QTNF3 RNF130 STC2 KIFC1 INSIG1 KIFC3 HEMGN RNF207 PPP1R13B ZNF154 CAMKK1 PAICS ARMCX1 ADARB1 DRC11 EPB41L2 FTL RYK RPS6KA2 PELP1 CCR5 CAPRIN2 PTPRK KLHDC8B RHBDL3 CDA MCAM SLC2A8 FBXL19 DAB2 ANKRD53 TBC1D2B AHR PTPN12 PFKFB2 BCL6 LOXL1 TRAF4 BMP8A PRCD CAMK1D SELENOM LONRF3 HLA-DQA1 HLA-DQB1 ACVR2A CDH24 LRRN1 IGFBP2 ZNF69 CAVIN3 NEIL1 ZNF626 BCAT1 SREBF1 SPTBN5 GNAL CYP51A1 ILDR1 PLK2 CDC50B HSPA4L ZBTB20 HES6 ZNF284 GZMA HLA-DQA2 MAP3K21 SH3BP4 BAK1 TRIM46 FOXP1 PTGS1 CCDC144A INAVA NLN LMNTD2 CRYBG2 NFE2L3 MAML2 TIAM2 ADAMTS1 TMSB15A APLP1 HNF1B NEK11 DDAH1 VAV3 VDR DAG1 C3 ZFP3 ELOVL4 CARNS1 ALDH1L2 CACNA2D2 POGLUT2 SQLE PELI1 WIPF3 COL11A2 SLC19A1 GCA XPR1 MZB1 TENT5C PDE4B GIMAP7 STAP2 DAAM1 CASTOR2 MRAS FAM43A B4GALT6 JAG2 TPM1 CPNE2 KCTD19 ZNF577 DUSP5 SLC6A16 SELENON MB GPR34 BCL2 UBE2E2 EVC2 RAB34 SLC1A5 MAGED2 TNFRSF18 NXPH4 GPR82 SLC1A7 CCDC152 MAZ PALM2AKAP2 SPATA6 NOTCH2NLC CD274 AXIN1 ZNF879 DPYSL4 LRRC25 AUTS2 LRRC43 NQO1 RAB31 POPDC2 GARS1 SMARCD3 IFITM10 NPDC1 C5AR1 SYNE3 LAG3 TKTL1 LILRB4 KLRB1 EAF2 P3H4 PDZD4 SIX4 URB2 RRAGD CFAP45 GGTA1 UNC45B EBP SPON2 GZMK ZNF502 MANSC1 CD74 TCEA2 KLF1 RASGRP3 FBP1 ZEB1 ZNF229 ZKSCAN7 CCNJL ENPP5 YWHAE ZNF667 ZNF540 BHLHE40 AP1S1 ARHGAP26 KALRN PAWR HLA-DRB1 CABLES1 TRIP10 INF2 LSR C3orf52 ADGRA3 HDGF CRYBG1 KLF3 DPP4 MT1E LY9 DNAH11 MN1 HLA-DPA1 ANXA2 ANKRD6 AQP3 HLA-DQB2 EIF5A FES COL6A2 RIMKLB BCL6B ZNF485 AIM2 UCK2 RAVER2 MYOM2 CIMAP3 CD70 JAZF1 ITGB4 PIAS2 POC1B BTN3A1 NLGN4Y ZNF578 PCID2 ERFE PCSK5 KHDRBS3 CITED4 ITGA4 FGF22 FERMT2 CXCR4 SLC7A5 MLLT3 AIFM2 ARG2 CHRNA10 NEFH FSTL1 SLC2A1 DACH1 LHFPL2 MTMR4 G6PD ESM1 HLA-DMB EPB41L3 SGTB PLS3 BTN3A2 HPDL TLE2 CDH17 ACAT2 TXN CHST2 TNFRSF8 EPYC L3MBTL4 B3GALNT1 MAFF HLA-DRB5 ORAI2 NCR3LG1 OGFRL1 ARSJ GPR183 GEM KISS1R KLRF1 IFNGR1 PIR RUNX2 CD101 TLR4 ZNF470-DT L1CAM MUC1 DENND11 YJEFN3 ZBED3 CYTL1 PPP1R26 LOXL3 ITPRIPL2 PPARG FASN TMEM63A DIXDC1 B3GNT9 AK4 CD79B CLUH NLRP7 B3GAT1 CLIC5 DNAJC12 NOXA1 PLEKHB1 TCEA3 PIP5K1A ANXA9 PPFIBP1 GRAMD1B ANKH SLC2A11 NFIA ROR1 PARD3B HHEX HEY2 TMEM273 CNTNAP1 RYR1 PIK3IP1 ACSL4 ADGRL1 KCNK5 TAMALIN PTPRE PGBD1 CPT1C ZNF677 FAAH ZG16B CCR7 TPM4 ZNF425 EPAS1 SCD ZNF300 NOL3 GLDC ROPN1L TTC39C PPIF GPR63 LBH PLEKHA1 CA13 TTC39B ANXA6 OBSCN FDPS QPCT CRACDL DNAJC6 ICAM2 LHX4 ZNF439 CSGALNACT1 SNX7 TFEC TREML2 NKD1 ZNF215 ST14 DPP3 SLFN14 KIF26B TNFRSF10A NOM1 FABP5 ACP2 SEMA5B CMKLR1 MIX23 ASCL2 SPAG6 MGAM ACTR2 OTOF BTG1 ICAM1 MRC2 APBB2 FCGRT ALDOC CRIP2 IL2RA TMEM117 INSR TNFRSF25 FCN1 PRSS2 INPP5A MATCAP1 EML1 HLA-E C5orf63 PROX2 S1PR2 PTPN14 MMP25 PRSS57 NUMBL CPNE7 STARD8 RAPGEF3 ANKS6 SUSD3 STYK1 SMURF2 FOXP4 H4C5 C13orf46 MAPRE3 GAS7 PRDM1 IGFBP4 SNAI3 DOCK1 TOX2 SBK1 EXPH5 MYO1C PLCL2 CDKN2C TNRC6C ITGAE PRDM11 DUSP3 ALCAM SMIM14 KIAA0319 SORBS2 CD4 ECHDC3 ZNF347 JHY BICDL2 TNNT3 NRN1 SLC12A7 TCFL5 GPI GNB4 PPP1R14B CACFD1 BOK FAAH2 ZNF10 DAPK2 RTN2 CCDC47 ITGB7 SHC4 GAB2 PRDX1 ITPKB XKR6 ACY3 SGCB CD109 PIEZO1 HYAL3 DHRS2 SPTSSB EGR3 ZNF382 SOX4 ZNF135 UST CYTH3 COL9A3 KIF13A TCEAL3 ADGRG3 KLHL23 KRT81 SPRY2 PDCD4 ZNF239 EEPD1 RASSF2 HSH2D C12orf75 H1-0 BBS2 ZNF75A SLC4A10 AFAP1L1 ZNF516 SERPINI1 KIF5C BEND4 DISP2 VASP CALR ADGRG5 SLFN11 DNAI3 ZNF852 VWA7 PLXDC1 SV2A NCKAP1 ZNF610 CABYR NCF4 RAB19 CTH ADGRE1 CLCF1 RHOBTB3 FCMR FADS1 TMPRSS6 GLP1R CDH2 MGAT5 SLC39A7 GPRASP1 PLXNA4 KCNN4 WDR54 PTMS FAIM2 NR1D2 SVIL C7orf57 PTPRB PERP KLF5 AHNAK SYDE2 CLIC3 FNDC3B TMEM200A CYGB PROS1 UBE2L5 EGLN3 CHODL YPEL4 CIB2 NCR3 TPD52 HDAC9 KLF7 TMEM169 FCGBP TBC1D2 BMP8B PHETA1 ENTPD1 MAP7 VPS9D1 TRMT10A ABAT TLR3 NOL4L MYB TNFSF14 TSC22D1 GRIK4 MTURN KANK3 TC2N BCAR3 KCNE1 OR52N4 WWC2 LTB NUDT10 TNC LEF1 PHLDA1 CFAP298-TCP10L MCF2 HNRNPLL ZNF365 ADGRL2 MEX3B COL23A1 DESI1 FADS2 ZFP28 MPP1 ZBTB32 PTPN3 PLPPR2 MAGEF1 CDHR1 GPR18 NUGGC PDIA5 TRIB1 JAKMIP1 HMOX1 SLC35F2 MYRF CTSF KIF7 PLCB1 TANK PRKCZ BAZ2B SIGLEC5 ACOT11 MS4A7 GPR132 PDCD1LG2 MAMLD1 ROM1 GPR15 CAPN2 FBXL13 SCML4 UCHL1 RADIL TRABD2A C11orf65 GIMAP1 FAM234A HOOK1 ZNF665 ADCY3 GLI3 LRMDA CSF2RB ARHGEF17 C2orf15 FAM131B NUDT14 RETREG1 E2F5 VARS1 CGAS TAF5L ELOVL6 CNR2 ZSWIM5 HMGCS1 C1orf21 NPIPB3 ISL2 FAM13A MYH3 PLEKHG2 LDLR STEAP1 RAB37 DPYSL3 C1R PLXDC2 LIAT1 RGS12 SLC15A4 MGAT5B GOLGA6L9 PTK2 TLR2 SERP2 ZNF471 PARVB SREBF2 IFI6 PLXNC1 ADAM28 CELSR3 GALNT12 DUSP1 NEURL1B STMN3 GIT1 TENT4B LSS CDCA7L TANC2 IRF4 TGM2 NAV2 PKP2 SOCS1 C22orf15 SLC16A1 DHRS12 EPHA1 AKR1C3 EXO5 LIPC TTC32 CHKA RHBDF1 KRT86 C1orf162 SERPINB9 SBF2 PLAT RNF145 FAH GLB1L3 LRRC2 RMND5B DNAAF9 AP2B1 AFAP1 ZNF727 ZNF501 VSIG10L NTRK2 HMGCR APOL6 EVA1C DHCR7 VNN2 PDE9A IL1R1 NIPAL4 APBA2 ZNF285 PTGFRN ZMAT4 SPNS3 AGAP1 CLN3 FBXO16 C10orf143 ARMCX4 EBF4 KCNA3 GCAT FZD5 ZNF596 SMKR1 ZNF853 LGR6 FOXB1 PIP5KL1 CHCHD10 KCNK12 CLNK TMEM86A NAP1L3 AASS MPZL2 PIWIL2 ACHE ZNF302 MAST1 DNMT3A PLEKHA7 SLCO4A1 AMIGO2 TCEAL1 GNA15 ZNF704 RAI14 DNM3 ZC3HAV1L DDIT4L RDX TP53I11 CDK6 LGALS9C USP6NL TALDO1 GAS1 FOS PRF1 FAM3C MARCHF3 PWWP2B PRRG4 KIAA0513 NME8 RNF157 GRAMD1C PCMTD2 PHLDB2 PCBD1 PFDN6 HLA-DPB1 LGALS1 BAMBI MAP3K20 CEP126 PRKAR2B NFKBIE ZNF683 PFKP MYO1G ZFHX3 TBC1D16 SARDH LMO7 ASB2 FLNA KSR1 FHIT MYOF NPTXR TKT RNF169 ITGA2 S100A4 INAFM2 ITGA6 MUCL1 MID2 GAPDH TESK2 GPAT3 SDC4 PATZ1 PMEPA1 FBXO43 CPPED1 SLC9A7 RHOU CCR1 MYO15B EFHC1 SPOCK2 PYGL TLR1 CD3G MERTK ZNF573 FCRL6 ANTXR2 CYSTM1 ZBTB44 RPTOR OAS3 NIBAN2 HKDC1 RGS6 ZNF585B HPGD PRORP TSGA10 SCML1 PYCR1 PTP4A3 ZNF528 ADAP1 ZNF554 HSPA6 ETV4 CDYL2 SLC25A30 KIT LGALS3 DGKG RASGEF1B ZNF582 GKAP1 CCNA1 BEX5 ATP10A YBX3 ZNF793 MAMDC4 GMPR CMTM8 GALNT2 MCL1 SSBP3 TPI1 SCIMP RBPMS2 SACK1G LINGO2 OLFM2 NLRP3 ZNF117 SOCS2 B9D1 ZNF541 CTNNA1 ZNF283 DENND5A G0S2 SLC27A2 CTSC APOE CD9 ZNF559 ATP8B4 PRKAG2 ADAMTS10 CTDSPL IGF1R SESN1 SNX21 ELL2 CD38 GRK3 TCTN2 PODXL2 HMSD CEND1 HLA-DMA B4GALNT1 OTUD7A ZFYVE28 ZCCHC14 SNPH ST8SIA6 EPHA4 CTSH CD40 ZNF506 TSHZ3 MSC HIVEP1 BEX2 PROK2 NDRG2 SCARF1 CD6 NINJ2 MAPK6 GCH1 SEC14L1 CUX1 RGCC CIITA IGFBP7 GLIPR2 MAN1C1 HLA-DRA VASH1 FSCN1 PCED1B ZMAT1 CERCAM MRM1 DYRK3 ABCD2 BAIAP2 ZNF30 ETV1 FZD3 KCNA2 MITF ZSCAN18 TPGS2 ZNF763 ARHGAP10 AARD ZNF572 TSPAN13 FGFR1 PROCR BMP2 CLBA1 CREG1 FST ALDH3B1 CLU RASA3 ZNF583 HLA-DOA STRBP DTX1 SDF2L1 ENO1 SCARB1 PLXNA2 ADAM19 LDLRAP1 AGPAT4 UAP1L1 LRRC59 SMCO2 FAM209B HBEGF ZNF493 GPR27 KLHL6 MOCS1 NECTIN2 LAMP3 KANK1 SRGAP3 DMRT2 ZC3H12C RAB3GAP1 ARHGEF10 EEIG1 MANF MCOLN2 ST8SIA4 KCNMB4 ZNF415 SMAGP AZIN2 KIR2DL4 AEBP1 CBX7 PACS2 ZDHHC9 GNAI1 ARMCX5-GPRASP2 ABTB2 AREG TUSC1 PROB1 MXI1 XPO5 PPP1R3B RCAN3 IL32 PTGES

Column: cir-24-0746_table_s3_suppst3.xlsx-DEG_mag_iso_p_vs_mag_iso_c-Ensembl
Genes (1300): ZNF585B SACK1G AXIN1 PSMD3 PTGDR MPIG6B BTG1 GAR1 PRKX VASH1 CYS1 ARK2C ZDHHC23 GNB4 PCBD1 MPZL1 CSRNP1 PTAFR CD274 TRANK1 RASGRP3 ETF1 FBRSL1 A2M AQP3 CASP6 CDC45 CREG1 CBX7 EXD3 STRBP TSPAN15 ANGPTL4 CCT8 RBM38 ROR2 FOSL1 NOL3 MSC FYN TIFA PYCR1 COLGALT2 IRAK2 AKAP7 PRMT1 GALE BAG2 ACKR3 GZMB CDK6 ACAT1 SMARCD3 LGALS4 P2RX5 MTURN PHKA1 IFNGR1 MT1F CCDC80 UAP1L1 AMIGO2 TAMALIN CTDSPL SCARF2 USP25 TRIP6 MXD3 TMSB10 CD8B2 PITPNM2 CCR1 C10orf143 HSPD1 CLEC4F NEURL1 CAPRIN1 KRT81 SESN3 SELENOI GRK3 ETV7 RBKS DHCR7 FH ZNF415 SMKR1 SNX8 SIGLEC5 HDAC5 HLA-DMA CYSTM1 FABP5 FOXP1 STARD9 ZNF600 CXCL10 STRIP2 SUN2 NFKB1 SLC27A1 CALR P2RX1 AGTRAP JUND SETD7 ABTB1 DOCK5 CREBRF ZNF135 WHAMM CLCF1 CNR2 HSPA5 TBC1D16 HEMGN NLN GAS7 RASD1 UBE2L5 ZMYM1 YWHAE CCT7 BMX B3GNT9 CD96 CROCC AKT3 LHFPL2 MAPK6 NEURL1B HLA-DRB1 DDIT4L CLNK MANBA PSMB2 MAK16 SLIRP IKZF2 SLK HSF5 GNPNAT1 CD320 ALPK1 ZNF683 KIAA1217 SLC16A1 BOK CCDC6 PIK3R6 CDH17 ZNF541 PCID2 RPL22L1 TNFRSF8 ADAMTS10 VCAM1 PPIF IL12A CEP126 IFI6 LACC1 MT1M EPHB6 GUCA1B CHST13 SEC24A PLCH1 FKBP4 CPPED1 NMT2 HLA-DOA LEPR CHD6 CDH20 CAMK1D AIFM2 PDCD4 ACTN1 NOTCH2NLC RPL5 RAB44 ACY3 CCR7 TMSB15A ZNF827 PLXDC2 TXNDC17 GEM ZNF583 CLIC3 GSDME KANK3 TEX48 TENT4B RNASE6 DUSP6 PLCD1 PHF2 ANKRD33B CSNK1G2 HLA-E KLRD1 AMPH G0S2 VARS1 ZDHHC9 GLIPR2 HYAL3 KIF7 MAP3K20 CD22 TSC22D1 HDAC4 PIR TARS1 DNMBP STARD8 SOD2 SLC44A2 ARRB1 SMAD3 CAMK2G LOXL3 TMEM80 FES GCAT VSIG10L REEP2 PAXX SPDYA GLB1L APOL6 CDKN1B TRIM46 TNFSF10 LGR6 IRAK3 FCRL6 CASS4 RFK FBXO2 TRIB1 B3GNT7 CCT6A GNPDA1 VCAN GRHL1 ZNF383 HLX S100P DNPH1 ADD2 CNTNAP1 ZG16B TBXA2R SLC9A7 SGCB BNC2 SLC15A4 PTK2 PRDX4 CDH24 AVPI1 ITGA2 ZFP14 TSHR USP45 CAVIN3 CDC42EP1 NCF4 NPTX1 SLAMF1 ITM2C C15orf61 SIM1 ANXA2R PLA2G6 GKAP1 ITPR2 ZFP36L2 TP63 PDGFD GPX1 RNPEPL1 ANKLE1 SIGLEC7 LIMA1 VSIR CCND3 MAZ DTX1 PRMT5 BATF3 SMURF2 SELENOO STMN3 SELL CCDC92 TFPI NAPSA CBLB B3GALT6 CYP1B1 SOCS2 STING1 ZNF506 SPATA6 PAICS PTPN3 GALNT14 GBP4 MTHFD2 IFNG GLIPR1L2 MZB1 OSBP2 PLEKHF1 INF2 JAZF1 GJB2 APLP1 KCNE1 BPTF TRPS1 CD3G ACSL1 FNDC10 ASCL2 CLPP WDR4 NBPF11 KHDRBS3 ARL3 HES6 POPDC2 JMY ZNF266 SNAI3 QPRT TAGAP SERPINB8 KCNN4 PRKCE SLC25A4 NR3C1 WARS1 ZNF566 STYK1 KBTBD8 ENPP2 ME1 YPEL4 PFKM CAMKK1 HSPA4L ZMAT4 HMHB1 ZNRF2 PPARG DPY19L1 ZNF10 ENO1 TANC2 EVI5 PSMG1 BAZ2B ZNG1A PROX2 ETV5 TST DNAJC18 COL6A2 HLA-DRA CDC14B RAPGEF5 KIFC3 SKI CD4 ZBTB16 ZBTB4 ADRB2 IL33R NXPH4 DENND5B DNAJB2 EHF SDC4 RIDA FGF22 TXK PRDX1 MRPL12 PHLDA1 CPT1C CLK4 IGSF3 TIPIN ELOVL4 DUSP1 CD9 TYMP ZNF571 NPDC1 LPAR5 PIMREG BEND6 TPM4 CD6 FBXO43 CDYL2 FBXW4 CFAP263 ACSS1 PPP1R14B RYK TPD52 CLPB HLA-DPA1 PSPH POPDC1 BST2 RIOX2 FAAH ARAP2 PMEPA1 LDB2 CALHM2 AK4 TENT5C TNF FAM241A CFH ATP8B4 NLGN4Y CCDC30 VAMP2 DUSP3 DNAI3 RIMKLB STAP2 ARHGAP9 SLCO4A1 IRF4 ALCAM BTN3A3 RGS2 APOE UBL3 CHN1 ITSN1 ETNK2 TRIM3 ABCD2 MYBL1 ZFYVE28 KLF12 ADAM9 RDX PIM2 SETD1A POLR3G GFOD1 RGS6 TMEM154 MRPS15 TCEA3 BTN3A2 ZNF502 ALPK2 ROPN1L SLC7A11 STEAP1B CLEC2B RNF213 PLCL2 C7orf57 AP1S1 CA11 MAST1 ABLIM1 RND1 ABCB1 CNIH2 APBB2 KDM6B CSTF2 MMP25 PACS1 MRPL3 ADAM15 TIAM2 CCL5 RNF166 FCMR CCDC191 PLAUR STK33 PLXND1 ZFHX3 SLC2A6 SLC43A1 RNF157 MGST1 RUVBL1 PCYT1B CREBBP MLLT3 EML6 STIP1 BASP1 INSIG1 EAF2 ZNF559 GAS1 LY86 TCF7 NPM1 ZCCHC14 ADAM19 EIF5AL1 SV2A BMAL2 RNF207 KRT86 GPI DOK3 GPR183 TOMM40 CRIM1 ITGB4 RTN2 KCNA2 LAG3 ZNF879 PIK3CB PLAC8 NKD1 DAB2 SPINK2 SLC1A5 TSPAN32 GNAL LIMK2 CD28 BMPR2 GZMK TXN DAAM1 MINDY2 PIK3AP1 KDM4D TRIP10 LPP CRIP1 GPR84 HMSD HSH2D TP53I3 PLAGL2 ZFP36 HNF1B MATK ALDH1B1 ASB9 PPP2R1B GZMA CNN2 GPR22 ADTRP CD160 EEIG2 OSM ICOS FAM53B LRRC59 TPI1 GALM PTPRF CYP7B1 PKM CTLA4 SIGLEC12 KIF1B KCTD19 SMIM10 ALAS1 SLC26A4 ADGRG5 MRTO4 APOO CRYBG1 ARSB RNF169 PTGS1 TCP11L2 PCDH12 ATP6V0A1 NCOR2 NINJ2 DNAJC12 SH2D1B SLC19A1 CMIP THBS4 ZNF350 MAGED2 CEP112 CD86 PEAK1 DNAJC6 LRRC37B BTBD6 MPP7 EVL AREG TET1 PTMS TMEM178B SPRY2 ZNF493 LMO7 ZBED3 PATZ1 NRP2 ANK3 EGR3 ZNF853 AHCY SLC7A5 SNPH TSHZ1 IDUA SCML1 TMEM117 PYHIN1 SCD CTPS1 EXPH5 SIGLEC9 TMPRSS3 SPTBN5 HOPX PHLPP2 FILIP1L C1QTNF6 CCT5 SLC17A9 SLAMF6 CRISPLD1 GRK5 CLU DYNC2H1 HBEGF FGD3 TCFL5 KIF13A ADGRE1 TRERF1 DMRT2 BEX4 PTPN13 TESK2 PLEKHA5 PLCB1 GIT1 BMP8A VSTM4 BRD4 RIMKLA DYRK1B NAGLU AASS TAP1 TNFAIP8 NRIP3 NHSL2 CENPF PEX5L NBPF20 KDSR FAXC PLEKHB1 LY9 IDE PODXL PCMTD2 IRF5 HEY1 ZEB2 CTSC TSR1 EPB41L4B SLC16A9 HELB GNA15 PTPRR ST8SIA4 COA7 AUTS2 LARP4 RADIL UGGT2 KCNA3 ERN1 ANKMY1 TUBA4A SHC4 MTCL2 ZNF585A IQSEC1 EFHC1 GBP1 MN1 RGCC DGKG NPTXR LOC400499 CD74 TFRC HSP90AB1 RRP12 RGS12 FAT4 PLEKHG4 FBXO6 PTGER3 PNP CDC25A FAM43A DDX17 PRDM1 PTPRB DNAJC5B KANK1 DAPP1 HMBS BEX2 SBK1 RAB3D CCR4 PRR5 SYT11 SLC41A2 LRRC8B LONP1 KCNMB4 LTA IGFBP2 SOCS3 ITGA3 MUC1 ZSCAN18 SPTLC3 KLF1 CXCR4 SLA2 BCAT1 TM7SF2 ACAT2 DPP4 ZNF284 C18orf54 ZNF32 PCNX2 TMEM200A PRDX2 RNF187 EGLN3 HLA-DQB2 APOBR LTF KBTBD11 SMAD7 LZTFL1 BICDL2 KALRN SORL1 C1QBP TANK CXXC5 RUNX2 SEMA4A MRAS DGAT2 TRABD2A BAIAP2 CGN TLCD3A SH3BP5 XKR6 AIFM1 DYRK3 KIAA0319L GOT2 MYO1G ZNF831 ARID3B CMTM7 NFIA SUN1 KLRG1 TIGIT CMKLR1 EEIG1 DNAH14 SLC39A14 CACNA1C LOC101929614 RFX2 VEGFB HKDC1 TNC BTN3A1 EPAS1 TERT SGK3 AIM2 MGAT5 IDH3A SEMA7A HAPLN3 RFLNB TLE2 DPP3 CSF1 G6PD SAV1 TCP1 DACH1 STARD13 TOX2 HS6ST2 TLCD1 ZFP82 TRAP1 TNRC6C MAP2K6 PRDX3 RASSF2 SDF2L1 LGALSL CTSG NANS BMP2 SIDT2 ANGPTL6 IL23R COL23A1 TKT TNFSF14 ROBO3 ZNF878 ICAM2 CRYBG2 PCK2 NAV2 H1-0 DESI1 TCEAL3 HSPA6 ENPP1 CIITA ALDH1L2 GK C4orf50 SGK1 JAG2 FUT7 RPS6KL1 ZNF527 OTUD7A TP53I11 FADS1 EIF5A DTHD1 HLA-DRB5 BAG3 MINDY1 CYP27B1 ISL2 DLG5 CPNE5 ACVR1C CARMIL2 GPAT3 EEF1AKMT4 DGKI TUBB6 IL18R1 SCML4 TDRD9 ZNF354A NIBAN2 VDR EVA1C PRSS57 ZNF300 ADGRL1 FLOT1 IL31RA BTBD2 SIX4 PNMA3 RAB27A NECTIN1 PHC1 RAB29 CEACAM1 ZNF573 GARS1 RBMS1 RUNX3 RNF135 DRD2 CCDC85C ZBTB44 NDFIP2 GPA33 EBP PLS3 PRDM11 LDHD IL17RA ING4 SLC16A3 APBB1IP ZNF362 UCHL1 EMILIN1 JAKMIP1 PPA1 PGD YPEL3 NQO1 KLF9 ITGB8 STEAP1 THEMIS GCH1 TMT1A RELL2 ZNF501 ATP10A DNAH11 ITPKB TREML2 BOD1L1 CHN2 AKAP5 LMAN1 C3orf52 CCR5 DNMT3A CLUH NR4A1 NEFH CTSV HPDL ME2 DRC2 MRC2 NME8 PWWP2B ADAMTS1 NKD2 CYTH3 ADAM28 ACTG1 RHPN2 CALN1 MPDU1 MT1X CD38 DPEP2 LRRC75A DUSP5 ZNF677 MFSD2A THBS1 HOOK1 MED14 MT1H FHL3 BCL6B NDRG2 SNTB2 CSKMT C3 MYO1B CTSH USF2 KLF13 GAB2 VAV2 TSC22D3 PROB1 PROK2 FBXO34 ZNF528 C1QL1 CTH PGAM1 DGKD CHEK1 FBXO16 ANO9 HGSNAT PYGL ELOVL6 ZNF512 ITPRIPL2 COXFA4L3 EVI2A CXCL8 MT1E TRAF4 EBI3 DOCK4 DAB2IP HAS3 CLDN12 SCARB1 ILDR1 C13orf46 PIK3IP1 TLE4 NTRK2 AGPAT4 RCAN3 MYO1C FAH KLRB1 NR1D2 RASA3 EFHD1 PZP POLR3H L1CAM KLRF1 PCBP3 NRGN CLN3 GJB6 TAS2R20 MAMLD1 TLR1 LRFN1 DNM3 CD48 EHD4 SESN1 CFAP298-TCP10L YBX3 NFE2L3 EGFL6 PALM2AKAP2 ZMAT1 SLC35F2 ERFE PUDP EPHA4 RAB40B MYOF LRRC2 KAT6A IGF1R CASK PPP1R13B ALG14 CNNM3 NOP14 FTH1 FAR2 CPNE7 LAYN SELENON NLRP1 ZC3H12B ACP2 ZNF30 B3GALNT1 GPT2 HNRNPLL PGBD1 NUDT14 C1orf21 SLC27A2 GBP5 SYNE2 C12orf75 NCF1 FAM193B SARAF CLK1 TK1 PAX8 RASSF8 KIAA0513 PFKP SENP7 PDIA5 HIP1R HSPA4 PTPRK ZNF331 ZNF354B RAB32 ADAP1 SERPINB1 PTGFRN ZNF841 FRMD4B CLIC5 OBSCN BAIAP3 CSF2RB CGAS PRKAR2B OSBPL1A FMO5 RGL1 AGAP1 B9D1 GINS2 TRAT1 CXCL11 CCDC146 SFXN1 ZBTB20 CCNA1 ZNF704 VAX2 CD200R1 PNRC1 ESM1 MCOLN2 MAFF P3H4 CHAC1 ZC3H12C HMOX1 HDIP1 ELL2 SRGAP3 TMEM43 PLXNA4 BOLA3 PYDC5 CCT4 FZD3 SEMA5B FAM209B UBASH3A MACC1 HSD17B11 TCEAL1 DRAM1 DCUN1D5 MCTP1 PLEKHA1 SLC19A2 MYO15B GINS4 TCN2 LAX1 TLE1 PLXDC1 RAB34 IL1A RTN4RL1 STARD6 SH3RF2 FTL COQ3 ZFP28 AKAP9 PDIA6 ATP8A1 KLF6 WNT11 ADGRG1 CYP2D6 LIPC MTMR4 ANKRD18B TBCD TNNT3 AMY2B PRRG4 MAN1C1 TRMT5 SFXN2 SPON2 CD7 HLA-DQA1 RASGEF1B ANTXR2 TGFB1 ANXA3 TSLIG3A RBM47 CYCS VWF PDCD1LG2 TCEANC FERMT2 MILR1 FCGBP BTK CBX4 ITGA6 SQOR ST6GALNAC6 NFKBIZ LDHB HBS1L PACS2 PSME2 HSPE1 ZNF575 ZC2HC1A S1PR5 CEND1 SPI1 CXCL16 ZNF215 NME1 RCN3 XCL2 NFKBIE C1QTNF3 ADCY3 MYB CRIP2 PTPN12 BCL6 ITPR1 AP2B1 FN1 ZBTB32 GM2A TMEM98 SYNE1 ZNF577 LRRC8C HSPA2 RHOU IER3 BORCS7 CD70 IL2RA GRINA SCN9A PGGHG IL24 LINGO2 NOXA1 KLHL6 ODAPH RAB13 ICAM1 CABLES1 MT2A DBP WIPF3 PRR29 OLFM2 RBMS3 HPGD SNTA1 RILPL2 GLCCI1 STAT1 TMEM71 ZNF485 CYTIP MYO9A SPAG6 BAK1 RFX8 PSMA3 HLA-DQB1 CUX1 EPOP GPR15 MYDGF DHRS12 CHCHD10 KAT6B ZNF618 KLRK1 MT1G JUNB GALNT12 CCND2 IL15RA BACH2 POTEE ZC3H6

Column: cir-24-0746_table_s3_suppst3.xlsx-DEG_mag_iso_p_vs_mag_iso_c-Gene_symbol
Genes (1303): CDYL2 RAB40B SNPH MATK COL23A1 GPAT3 EIF5A HMSD TPI1 SNX8 SCD CXCL10 SRGAP3 PUDP DNAJC6 CDH20 EAF2 PMEPA1 BTN3A2 NUDT14 PPP1R14B PHLPP2 CPPED1 TENT4B ZNF566 PROB1 CCL5 NEURL1B NPTXR CSTF2 TLCD3A SPTBN5 LGALS4 SCML4 GLIPR2 CMIP BEX2 RPS6KL1 COA7 SPINK2 TIPIN LPAR5 RUNX3 SEC24A TP63 GNAL SIGLEC7 RIMKLA DOK3 PHF2 CRIM1 PLA2G6 DGKD ZDHHC9 CFAP298-TCP10L EEIG2 PIK3CB COXFA4L3 NFKB1 ROR2 TNFSF14 ZFHX3 RIOX2 TMEM200A GBP4 ZFP28 ZC2HC1A LIMA1 CCDC80 CDH17 PLAGL2 LTA PCMTD2 CXCR4 ROPN1L SERPINB1 TMEM117 IRAK2 AKT3 IGFBP2 HPGD DACH1 POPDC2 ACTN1 PLXNA4 MYB DRAM1 GAS7 ADAMTS1 PCBP3 CRYBG2 CDK6 DRC2 RYK ALAS1 BAK1 SELL ZNF878 TMSB15A SPRY2 KLRK1 VWF SMARCD3 WDR4 RNF157 MGAT5 HLA-DQB1 CPNE7 SLC39A14 STAP2 C3orf52 BMP8A AGTRAP DDIT4L RASSF2 IER3 SMURF2 AXIN1 PKM HIP1R STEAP1B DLG5 TDRD9 HLA-DPA1 TBC1D16 GINS4 CPNE5 RNF169 TOX2 CGN AGPAT4 KBTBD11 PYCR1 ELL2 ZNF354B IRAK3 CFAP263 EHD4 PLAC8 ZNF383 TCEAL3 CUX1 FMO5 IKZF2 ADD2 CHST13 PIR TNNT3 LY86 NPDC1 STRIP2 AHCY CYTH3 KIF1B ILDR1 VSTM4 CXCL16 LHFPL2 GPR84 BEX4 ZNG1A CHEK1 CCT4 CLEC2B SH2D1B USF2 SIGLEC9 HYAL3 FAM241A KLRB1 CEP112 DNM3 P2RX5 GSDME CDC42EP1 NXPH4 ZNF470-DT BMAL2 PLEKHF1 PZP ISL2 PSMD3 VEGFB NAPSA ZBED3 CMKLR1 ZNF501 RFX8 TEX48 LOXL3 KLRG1 ZBTB32 SLC7A5 NAGLU HOPX NME8 YPEL4 NDFIP2 ROBO3 FN1 TFPI HKDC1 ZNF30 GOT2 LRRC2 SLC16A1 CYTIP ZEB2 BMPR2 PLCL2 SGCB ZNF827 CLIC5 MYBL1 DPP4 CASK RBM38 CLEC4F SOD2 LDB2 JUNB RIDA CD7 STYK1 GRK5 RGCC MAPK6 BOD1L1 PTK2 SDF2L1 AKAP5 ACVR1C LACC1 TK1 FUT7 RAPGEF5 ABTB1 ADTRP PNRC1 PSME2 AREG SLC2A6 CCR7 HDAC4 TRIB1 CD70 RDX PAXX ITM2C ANKRD33B TKT KIFC3 DGKI ZNF831 SLC27A2 FAM43A HNF1B ARSB HOOK1 CTSV ZNF512 CIITA KLF1 MRC2 HDAC5 SOCS2 SLK KLF6 MT1E SETD1A PRDM11 PTGDR DYNC2H1 CAVIN3 EEF1AKMT4 ANGPTL4 PCYT1B TRANK1 TPM4 CCDC6 C7orf57 NDRG2 ETV7 PCID2 RUVBL1 PWWP2B SCN9A IDE KLF9 EVI2A NEURL1 CLUH CD6 ZNF571 PGGHG ZNF331 C3 PRKX PCBD1 TSPAN32 FAR2 ZMAT1 MXD3 WNT11 TCEA3 TGFB1 VCAN IL15RA KLRC4-KLRK1 PATZ1 EGR3 CXXC5 ITGA3 PIK3IP1 RASGRP3 LAYN CD4 DAAM1 GAR1 KCNE1 FZD3 TSLIG3A ACP2 BOLA3 MPP7 HLA-DQA1 ACSS1 NKD2 SENP7 IL18R1 ENPP1 ITSN1 NME1 CCR4 JUND B3GALNT1 SESN3 ZNF585A MMP25 EPHB6 CTSH PCK2 ANKMY1 FCGBP HNRNPLL OLFM2 DPY19L1 CBX4 ZFP36L2 GALM DDX17 PDGFD TUBB6 NFKBIE CHAC1 ALPK2 DUSP6 ACKR3 EBP SYNE1 DNMT3A PTGS1 TSC22D3 ASB9 CRISPLD1 BASP1 SMKR1 AKAP9 LDHD FKBP4 PODXL RAB32 ZNF502 SLC26A4 CDKN1B CCDC30 MT1F CAPRIN1 ICAM2 MYO15B HSPA4 BCL6B GLIPR1L2 CD9 IRF5 DNAJC18 IL24 PSMB2 TMEM43 GM2A UBE2L5 TXK SNTB2 P2RX1 OTUD7A TSPAN15 CNIH2 LPP ITPKB TLE4 KRT81 C1orf21 HDIP1 IQSEC1 JAG2 GALE SEMA5B ZNF528 CYP7B1 OSM NBPF20 TOMM40 PCNX2 TREML2 EHF KRT86 NLN DNAJC5B TRABD2A ZNF135 HLA-DMA DOCK5 CD22 AIFM1 ETF1 CD3G MGST1 GCH1 SERPINB8 IL12A IRF4 CALR DNAJB2 TP53I3 HSD17B11 HSPD1 BACH2 NKD1 ZFYVE28 NLGN4Y MRTO4 TSC22D1 ABLIM1 APBB1IP ANXA3 ZNF506 CEP126 SLC19A2 PTGER3 ATP10A HBEGF KLF13 FES GCAT KIF13A L1CAM ASCL2 BPTF VAX2 CFH NRGN SELENON CREBBP RNF207 ZNRF2 HAPLN3 SLC30A4-AS1 ACTG1 SMAD3 SLC9A7 EPHA4 RASSF8 CENPF CALN1 MYDGF ITGA2 BNC2 SETD7 TM7SF2 APBB2 ZNF618 CSNK1G2 ZNF704 CYP2D6 TCP11L2 GK TCFL5 LARP4 RADIL GPR15 CNR2 AIFM2 FAH PALM2AKAP2 ZNF585B ADAP1 PLCD1 CTSC RAB3D STK33 HLA-DRB5 CCR1 CEACAM1 EFHC1 DGAT2 PGAM1 ARK2C GNB4 HLA-DRA EGLN3 PDCD4 DAB2 PTPN13 SNTA1 KBTBD8 ZNF683 KALRN HLA-DQB2 RNASE6 APOE COLGALT2 CLCF1 SLC25A4 CLDN12 ELOVL4 RNF135 REEP2 GZMK PRDX1 USP25 TMEM71 PDIA6 PNMA3 HBS1L NIBAN2 RBKS SFXN2 MTCL2 TMEM80 ZNF527 AIM2 RASA3 SPTLC3 CCDC191 CTPS1 CLIC3 ACAT2 GALNT12 ALCAM CCND2 EPB41L4B ANGPTL6 FH HEMGN RTN2 CYCS SIM1 SELENOI NBPF11 TRIP6 STING1 CRIP2 STEAP1 CREG1 MANBA TRPS1 POLR3H ETV5 ARHGAP9 SYT11 TAP1 GZMB MAFF DRD2 MRAS CYSTM1 NHSL2 TNFAIP8 FAXC PTPRR OSBP2 IFNGR1 ZMYM1 RGS6 GEM PGBD1 MTURN KDSR TARS1 IFI6 PLEKHA5 RUNX2 SMAD7 CDC45 CSKMT ZNF573 EMILIN1 GRK3 EPAS1 GPT2 NFKBIZ RBMS1 JAKMIP1 PRDX4 NCOR2 KLHL6 BCL6 PDCD1LG2 EXD3 C4orf50 DYRK1B CD48 GNPNAT1 TRERF1 CCT6A WHAMM B3GNT7 ICAM1 ANK3 C10orf143 ANO9 EGFL6 PGD CHD6 SAV1 PRR5 TNRC6C TCN2 VAMP2 KCNMB4 VSIG10L NPM1 MAST1 ZNF284 NINJ2 LIPC KAT6A CCND3 INF2 ZNF853 FGD3 EFHD1 PAICS CD320 GPA33 LDHB VARS1 SEMA7A ABCB1 AMY2B BTG1 PRDX3 ZNF559 SLCO4A1 ZFP14 EVI5 ME1 RAB27A FAM53B CYP1B1 C1QTNF6 HSP90AB1 IL17RA UAP1L1 PRDM1 KCNA3 HGSNAT PIMREG LRRC8C EBI3 CTDSPL ALDH1L2 ZNF677 ZNF10 MT2A BAG3 TET1 ACAT1 ZNF577 HSPA5 CEND1 CSF1 ZNF354A MCTP1 CD200R1 LRRC37B NR3C1 ANKRD18B RFX2 ITGA6 CDH24 SBK1 ZNF600 CTLA4 CNTNAP1 STARD8 GAS1 LRRC59 CCT8 GLB1L HSPA6 MAMLD1 CRYBG1 PHC1 PEX5L AKAP7 ZBTB16 SLAMF1 DNAI3 LIMK2 CNNM3 COQ3 SORL1 ALDH1B1 FBXO34 GFOD1 GALNT14 DPEP2 TENT5C PROX2 DBP ADRB2 IL23R CCT7 RAB34 PITPNM2 ANKLE1 AMIGO2 TXNDC17 BST2 ATP6V0A1 TLE1 HSF5 MINDY2 CROCC RPL5 ADAM28 RAB29 BAG2 IL2RA TERT HLA-DOA CD86 FBXW4 FTL CSRNP1 MTHFD2 KANK1 LRFN1 MILR1 MAP3K20 FRMD4B CLU PLAUR SLAMF6 TP53I11 POPDC1 SESN1 ICOS PCDH12 ZNF493 FERMT2 APOBR MYO1C ENPP2 APOL6 NANS LTF IDH3A DOCK4 NTRK2 CMTM7 PSMG1 AK4 ZNF300 RBM47 C1QL1 TRIP10 TLE2 VCAM1 VDR RPL22L1 KIAA0513 STARD13 ACY3 OBSCN PTMS FHL3 KIAA0319L PACS1 ADGRE1 HSPA2 MYO1B HSPA4L MAK16 MN1 SGK3 PLEKHG4 NR4A1 TRIM46 CRIP1 TCF7 GUCA1B EPOP PYDC5 DNMBP RHPN2 FAM193B GNPDA1 GLCCI1 S100P ODAPH ZBTB44 KIF7 STAT1 C12orf75 ANTXR2 MTMR4 TST GBP1 SMIM10 TLCD1 CTH IFNG BAZ2B PRSS57 ZNF879 BMX ARL3 GJB6 ITGB4 PTPRK ST8SIA4 G6PD KCTD19 CASP6 SLC27A1 ADGRL1 PRKCE CD160 UGGT2 SLC7A11 ZC3H12C DGKG ZNF415 ITPR2 ADAMTS10 TRMT5 CD28 CXCL11 CLN3 THBS4 PRMT1 AVPI1 UBASH3A MACC1 ZCCHC14 ZBTB20 LRRC8B ELOVL6 MAGED2 GARS1 MPIG6B LGALSL SGK1 PRMT5 NQO1 SDC4 XCL2 EXPH5 BTN3A3 FABP5 WARS1 RAB13 PPP1R13B DHCR7 NMT2 TMEM154 KDM6B JMY SEMA4A EVL TMEM98 SHC4 PLS3 PSMA3 ZNF541 NLRP1 WIPF3 YPEL3 RELL2 SLC44A2 RTN4RL1 TNFRSF8 SLIRP BTK ATP8A1 IGSF3 CBLB SARAF DUSP5 BOK IGF1R RNPEPL1 FLOT1 FYN ZNF266 SLC17A9 PEAK1 ZBTB4 MPDU1 ALPK1 PNP RHOU KLF12 DNAH14 RNF166 ARID3B POTEE HAS3 ARAP2 IL33R CCDC85C ADCY3 SLC16A9 MRPL12 ZNF350 BMP2 CCNA1 HLX GNA15 TRIM3 HMBS PHLDA1 STARD6 POLR3G SPON2 CCT5 USP45 NOP14 RILPL2 CABLES1 SOCS3 RASD1 FAAH TUBA4A MRPL3 EVA1C ING4 GINS2 MED14 MFSD2A PLEKHB1 LZTFL1 LEPR DUSP3 MPZL1 INSIG1 MSC LINGO2 DTHD1 UBL3 LY9 PLXDC2 TANC2 DENND5B BRD4 DESI1 GPI HMHB1 CCDC92 EIF5AL1 PLXDC1 DNAJC12 LAX1 KIAA1217 ZDHHC23 CALHM2 THBS1 HLA-DRB1 DAB2IP NRIP3 TPD52 ZSCAN18 CNN2 CHN2 RGL1 PTAFR IL1A AASS SNAI3 BCAT1 SLC41A2 SIGLEC5 TNFSF10 IDUA ST6GALNAC6 KLRD1 NCF4 RNF213 MAZ DMRT2 YBX3 BATF3 YWHAE DHRS12 MT1G C15orf61 RCAN3 MYOF APLP1 SELENOO ATP8B4 ME2 A2M ADAM19 CXCL8 NPTX1 ARRB1 PYGL BEND6 SLC15A4 AGAP1 VSIR TAGAP NFIA GPX1 PIK3AP1 C13orf46 RFK KHDRBS3 TESK2 ABCD2 RCN3 PPIF RIMKLB CAMKK1 HSPE1 SLC35F2 BORCS7 BTBD6 LRRC75A MCOLN2 TNF NEFH COL6A2 CHCHD10 CYP27B1 TXN TMT1A MINDY1 ZC3H6 GPR22 SUN2 FOXP1 UCHL1 TCP1 DYRK3 CD8B2 VASH1 STMN3 TSHZ1 FTH1 SIGLEC12 STRBP EEIG1 CPT1C C1QTNF3 PTPRB ADGRG1 G0S2 STARD9 PIM2 TAS2R20 TANK VAV2 STIP1 PAX8 IL31RA RND1 PTPRF PLCH1 TIAM2 CREBRF SLA2 ZFP36 OSBPL1A SPAG6 FAM209B MT1H CCR5 PYHIN1 NFE2L3 PLEKHA1 FCMR ZNF575 ERFE PTPN3 HPDL PLXND1 CLK4 ADAM9 TIFA TRAT1 AMPH TSR1 LGR6 BAIAP3 SQOR CAMK2G SFXN1 C1QBP MT1X PTPN12 KCNA2 SACK1G QPRT PPARG TBXA2R PPA1 MAP2K6 KLHL23 ZNF215 LMAN1 TMEM178B MRPS15 RFLNB SCML1 ESM1 CLPB MAN1C1 KLRF1 GPR183 DNAH11 FGF22 CD74 ANXA2R HEY1 SLC43A1 B3GALT6 ITPRIPL2 AQP3 B9D1 TRAF4 THEMIS PHKA1 DPP3 KDM4D CDC25A ZNF583 PTGFRN ZNF32 SYNE2 TMPRSS3 ZNF841 CBX7 GRINA ZFP82 CYS1 AP2B1 PRKAR2B CARMIL2 HMOX1 NR1D2 PACS2 GJB2 CGAS ETNK2 SH3BP5 CCDC146 NCF1 MT1M SKI ENO1 LONP1 PLCB1 TFRC APOO FILIP1L SH3RF2 CDC14B SLC1A5 MUC1 CD274 SV2A RRP12 C18orf54 GRHL1 LMO7 ZG16B H1-0 KCNN4 PFKM SPATA6 CAMK1D TIGIT TAMALIN PPP2R1B ACSL1 FAT4 FOSL1 FBXO6 RASGEF1B SCARB1 SLC19A1 PFKP AUTS2 NRP2 CASS4 ZNF485 PRR29 KANK3 DNPH1 CSF2RB MZB1 PSPH CD38 GZMA P3H4 HLA-E ADGRG5 PRDX2 TNC CLPP TBCD TYMP MLLT3 EML6 SCARF2 SLC16A3 ITPR1 TLR1 CTSG TCEAL1 TCEANC TMSB10 ALG14 BICDL2 B3GNT9 NBL1 PRRG4 NECTIN1 SPDYA NOXA1 TSHR FBXO16 ADAM15 FBXO43 JAZF1 BTBD2 TRAP1 CACNA1C PIK3R6 FBXO2 DCUN1D5 DAPP1 GIT1 BTN3A1 CA11 CHN1 RBMS3 SIX4 NOL3 ZC3H12B RGS12 FADS1 NAV2 HELB MYO1G HS6ST2 ITGB8 CLNK RGS2 FNDC10 GKAP1 CLK1 ZNF362 ZMAT4 SUN1 S1PR5 GAB2 ERN1 CD96 AP1S1 HES6 RAB44 LAG3 FBRSL1 GBP5 PDIA5 SPI1 SIDT2 HSH2D RNF187 NOTCH2NLC KAT6B BAIAP2 MYO9A FCRL6 DTX1 XKR6 PROK2 DUSP1
